Paper: PMC8159362
Source: Rummagene, which extracts columns of genes from supplementary tables. Genes are given as human symbols even where the study used another organism, and not in the table's order.

Column: SC-011-D0SC01637C.nxml--Target_gene
Caption: pharmacologically important biological targets were extracted from the publicly available databases ChEMBL40 and ToxCast41 (**Table 1**)  Pharmacological targets analyzed in this work. Data were extracted from ChEMBL version 23 and ToxCast. The total test set was 144 109 actives and 141 796 inactives for a total of 285 905 compoundsAChEADORA2AADRA2AARADRB1ADRB2OPRD1DRD1DRD2SLC6A3EDNRANR3C1KCNH2HRH1OPRM1CHRM1CHRM2CHRM3SLC6A2HTR2AHTR3ASLC6A4LCKAVPR1AAGTR1AKT1BACE1BCHECASP1CASP3CASP8CHRM5CHUKCSF1RCSNK1DEDNRBELANEEPHA2FGFR1FKBP1AFLT1FLT4FYNGSK3BHDAC3IGF1RINSRKDRLTB4RLYNMAPK1MAPK9MAPKAPK2METMMP13MMP2MMP3MMP9NEK2P2RY1PAK4PDE4APDE5APIK3CAPPARGPTPN1PTPN11PTPN2RAF1RARARARBROCK1RPS6KA5SIRT2SIRT3SRCTACR2TBXA2RTEK
Genes (78): PTPN11 TBXA2R ADRA2A DRD2 MET CHUK TEK RARB CASP8 OPRD1 FGFR1 INSR CASP1 MAPKAPK2 NR3C1 BACE1 CSF1R MMP3 HTR3A ADORA2A PTPN1 CHRM2 KDR NEK2 SLC6A2 ADRB2 SIRT2 SLC6A3 ROCK1 PDE4A LCK PAK4 MMP13 ADRB1 EDNRB MMP2 RAF1 FLT4 PPARG EDNRA FKBP1A OPRM1 AKT1 PDE5A SRC LYN IGF1R CSNK1D HRH1 FYN FLT1 EPHA2 GSK3B ELANE AR SLC6A4 KCNH2 TACR2 P2RY1 PTPN2 PIK3CA MAPK1 RARA CHRM1 BCHE DRD1 CASP3 MAPK9 MMP9 SIRT3 RPS6KA5 HTR2A HDAC3 CHRM3 AGTR1 AVPR1A LTB4R CHRM5

Column: SC-011-D0SC01637C-s001.xlsx-100_100-ADRA2A; SC-011-D0SC01637C-s001.xlsx-1000_1000-ADRA2A
Genes (73): SLC6A2 FGFR1 OPRM1 RARB SIRT3 EDNRA DRD2 PTPN1 AGTR1 MMP2 PTPN11 EDNRB RAF1 RPS6KA5 EPHA2 HDAC3 AVPR1A GSK3B AKT1 FYN DRD1 FLT4 INSR ADRB1 IGF1R FLT1 LCK FKBP1A PPARG ADRB2 MAPKAPK2 TBXA2R CHRM3 CHRM5 OPRD1 MAPK1 CHRM2 CASP8 RARA MMP9 PIK3CA LTB4R HRH1 PAK4 MMP13 MET HTR2A LYN KDR MMP3 SIRT2 PDE4A CHUK BACE1 HTR3A TACR2 MAPK9 CSF1R PTPN2 ROCK1 PDE5A CASP1 CHRM1 CSNK1D BCHE NR3C1 NEK2 TEK ELANE SRC CASP3 P2RY1 SLC6A3
